Paper: PMC8107241
Source: Rummagene, which extracts columns of genes from supplementary tables. Genes are given as human symbols even where the study used another organism, and not in the table's order.

Column: fcvm-08-634966.nxml--Mapped_genes
Caption: and 6 SNPs were associated with the prognosis of HF in the dominant (Supplementary **Table 2**)  Statistically significant variants using Cox proportional hazard analysis in dominant modelMNS1FCGBPSFRP4C16orf89FNDC1NID1NUDT7SERPINB8FREM1APLNRGLT8D2C3MED12LMATN2SLC11A1FAM83BSTEAP4RAB15P2RX5SLC2A1FURINKLRK1EDIL3LAD1
Genes (24): APLNR C16orf89 C3 EDIL3 FCGBP FNDC1 FREM1 FURIN GLT8D2 KLRK1 LAD1 MATN2 MED12L MNS1 NID1 NUDT7 P2RX5 RAB15 SACK1B SERPINB8 SFRP4 SLC11A1 SLC2A1 STEAP4

Column: Table_1.XLSX-Sheet1-Table_S1_Differential_expression_genes
Caption: P < 0.05 when the threshold of FC was set at >1.5 and <0.68 (**Supplementary Table 1**)  Click here for additional data file
Genes (315): ABCG2 ACKR4 ADAMTS15 ADAMTS4 ADAMTS9 ADH1B ADORA3 ALOX5 ALOX5AP ANKRD2 ANKRD29 ANOS1 ANPEP AOX1 APLNR APPL1 AQP3 AQP4 AREG ARG2 ARRDC3 ARRDC4 ASB14 ASPN ATP1B3 ATRNL1 BCL3 BCL6 BEX1 BLM BTN3A1 C10orf71 C11orf52 C16orf89 C1QB C1QC C1QTNF1 C1QTNF7 C1orf105 C1orf162 C3 C6 CCDC3 CCDC80 CCL2 CCL5 CCR1 CD14 CD163 CD24 CD38 CD53 CD68 CDKN1A CEBPB CFAP263 CGNL1 CHDH CHI3L1 CHL1 CHRDL1 CHRDL2 CNN1 COL14A1 CPM CPXM2 CREB5 CRHBP CRISPLD1 CRISPLD2 CRYM CSDC2 CTSC CTSK CXCL10 CXCL14 CYBB CYP4B1 CYP4Z1 DDX3Y DIO2 DOK5 DPT DSC1 ECM2 EDA2R EDIL3 EDNRB EGR1 EIF1AY ENAM EPHX2 ETNK2 ETNPPL F13A1 FAP FBXO40 FCER1G FCGBP FCGR1A FCN3 FGF1 FGF14 FKBP5 FMO4 FMOD FNDC1 FPR1 FREM1 FRZB FURIN FZD7 GALNT15 GARNL3 GATM GFPT2 GGT5 GLT8D2 GNMT GPR4 GPSM2 GSTM5 GUCA1C HAPLN1 HAS2 HBA1 HBA2 HBB HERC6 HLA-DQA1 HMGCS2 HMGN2 HMOX2 HOPX HSPA2 IFI30 IFI44L IFIT2 IGSF10 IL18R1 IL1R1 IL1R2 IL33R INSYN1 ISLR ITGA5 ITGBL1 ITIH5 KCNN3 KDM5D KIAA0040 KLHL13 KLHL41 KLRC4 KLRK1 LAD1 LAPTM5 LCN10 LCN6 LIPH LMCD1 LPCAT3 LRRC10 LRRC17 LRTM3 LTBP2 LUM LYVE1 MAPK10 MATN2 MED12L MEDAG MFAP4 MGST1 MID1IP1 MME MNS1 MOXD1 MPP3 MRC1 MSS51 MT1A MT1M MT1X MTHFD2 MXRA5 MYC MYH10 MYH6 MYOC MYOT NALF2 NAMPT NAP1L3 NEB NID1 NNMT NPPA NPR3 NPTX2 NREP NRG1 NRK NT5DC2 NT5E NTM NUDT7 OGDHL OGN OLFML1 OMD OSMR P2RX5 PDE1A PDE5A PHLDA1 PI15 PI16 PIK3IP1 PLA2G2A PLCE1 PLEKHH2 PLIN2 PLP2 PLTP PNP PODN POSTN PROM1 PTN PTX3 PVR RAB15 RARRES1 RASL11B RGS4 RNASE2 RPS4Y1 RSAD2 RXRG S100A12 S100A8 S100A9 S1PR3 SACK1B SAMD12 SAMD9L SAMHD1 SCGN SCN2B SCUBE2 SDSL SEMA4B SERPINA3 SERPINB8 SERPINE1 SESN3 SFRP1 SFRP4 SGPP2 SH3PXD2B SHISA3 SIGLEC9 SLC11A1 SLC16A9 SLC27A6 SLC2A1 SLC36A4 SLC6A1 SLC7A1 SLCO2A1 SLCO4A1 SLCO5A1 SLN SMOC2 SNCA SPP1 ST6GALNAC3 STAT3 STAT4 STEAP4 SULF1 SULT1B1 SVEP1 TEAD4 TENT5B THBS1 THBS4 TIMP1 TIMP4 TLDC2 TLL2 TLR2 TMEM71 TMIGD3 TMT1B TMTC1 TNC TUBA1C TUBA3C TUBA3D TUBA3E TXNRD1 UCHL1 USP31 USP9Y UTY VSIG4 VTI1B WNK3 WNT9A XRCC4 ZDHHC9 ZMAT1 ZNF676
